Paper: PMC5571486
Source: Rummagene, which extracts columns of genes from supplementary tables. Genes are given as human symbols even where the study used another organism, and not in the table's order.

Column: 13148_2017_392_MOESM1_ESM.docx-0-UCSC_RefGene_Name
Genes (7): HOXC4 ZNF570 FOXA2 MT1A HOXB4 SHANK2 AJAP1
